Paper: PMC9250485
Source: Rummagene, which extracts columns of genes from supplementary tables. Genes are given as human symbols even where the study used another organism, and not in the table's order.

Column: 438_2022_Article_1896.nxml--Transcription_factor
Caption: bind only to the mutant sequence, indicating a TFBS creation by the variant (Table **3**)  Summary of transcription factors exclusively targeting either the wild type (WT) or the mutant sequence (MUT) of SLC15A4 upstream regionMEIS2NR1D2RARA::RXRGRBPJRORCSREBF1STAT1MA0137.3TGIF2LX0.81TGIF2LY0.82GRHL2MYF6NFATC2PRDM4SCRT1MA0743.2SCRT2MA0744.2TEFZBTB26
Genes (16): TEF RBPJ SCRT1 ZBTB26 TGIF2LX NFATC2 SREBF1 TGIF2LY PRDM4 NR1D2 GRHL2 SCRT2 MEIS2 RORC MYF6 STAT1
